Paper: PMC5423010 (part 1 of 2)
Source: Rummagene, which extracts columns of genes from supplementary tables. Genes are given as human symbols even where the study used another organism, and not in the table's order.

Column: 12859_2017_1672_MOESM4_ESM.xlsx-BRCA-related_miRSCoPPI_modules-Unnamed_2
Caption: functional units underlying complex diseases, including cancer. Thus, we use the MCL clustering method [**4**]  BRCA-related miRSCoPPI modules. For the experimentally validated miRNA-target interactions, 17 BRCA-related miRSCoPPI modules are discovered. Thirty BRCA-related miRSCoPPI modules are discovered for the putative computationally predictive miRNA-target interactions. (XLSX 24 kb)
Genes (42): NRP2 CCL5 STAT3 STX1A GRB2 BCL7B FANCF ETV6 RBPMS LSP1 EGR1 PNMA1 ADRB2 EP300 MSX1 ABCA1 MYCBP DDX11 EGFR LAMP2 CD82 TBP BNIP3 LYN CBX3 BCL2 ATF3 PDE4B ACVR1 TGFB2 SGK3 ANK3 SPOP CSPG4 HIC1 ABL1 BECN1 MTF2 ATM PML ODF2L TRAF5

Column: 12859_2017_1672_MOESM4_ESM.xlsx-BRCA-related_miRSCoPPI_modules-Unnamed_3
Genes (45): DRC4 IGF1R FANCM ENSA E2F2 MEST MYRIP BNIP3 CASP3 IGF2 NRP2 FANCA IL10 BMP7 PRKX REPS2 CALD1 RGS2 CCN2 BRF2 RHOA EME1 FGF18 TLR2 DAG1 BAG3 GCH1 VDR TRAF4 RAB6B IRAK3 LYN AMFR AGTR1 PCDH1 KIF3C FAS ZIC1 ERBB3 PREX1 BLCAP RIPK2 LZTS2 CD86 APH1A

Column: 12859_2017_1672_MOESM4_ESM.xlsx-BRCA-related_miRSCoPPI_modules-Unnamed_4
Genes (44): MLF2 BMPR2 CD4 KIT SDC4 TLE1 TGM2 CCNF LRBA PDE4B FANCM NDRG1 NOD2 ADRB2 SNPH STAT1 ABCA3 TBK1 COMT AFF3 BRAF CHKA LZTS1 EYA2 TRAF1 AKT1 IKZF3 MEFV E2F1 RHOH TLK2 ETS1 NMT2 XRCC2 MYD88 LZTS2 GFAP CSTF3 TESK2 TFDP1 PTPRJ PAX5 PLEK SPIB

Column: 12859_2017_1672_MOESM4_ESM.xlsx-BRCA-related_miRSCoPPI_modules-Unnamed_5
Genes (42): MSX2 FANCL ARNT2 RALB KLK3 ERBB2 FOSB PLK4 UNC5C S100B MYT1 RHOH INHBC BNIP2 RHEB DCK CCR1 UBE2A TGFB3 SHC1 CD86 SOX11 PLAC8 SPIB TCL1A TLR6 ADRB3 TAF1L AP2B1 ADH1B RGS16 E2F5 TOX3 INHBA MCF2 KCTD9 DPP4 HMOX1 NCF2 TRPV6 SRPX SRC

Column: 12859_2017_1672_MOESM4_ESM.xlsx-BRCA-related_miRSCoPPI_modules-Unnamed_6
Genes (34): ZIC1 TRAF5 ITSN2 DGKQ BIRC5 IL1R1 PLEK JPT1 DACH1 BTG2 XPA MDM2 DRC4 ADCY9 LRBA TCL1A VAV3 TGFA APH1A MCF2 CLCA2 IRF5 CD36 CAV2 NOS1 CD53 GDF5 FANCC RIPK1 CSF1R AQP3 PLK2 EGF AXIN2

Column: 12859_2017_1672_MOESM4_ESM.xlsx-BRCA-related_miRSCoPPI_modules-Unnamed_7
Genes (25): TOB1 THY1 GALC ACE LZTS1 GDF5 PRKX CALD1 JUN ST14 DGKQ ATAD2 PRDM2 CDK6 ERBB4 MADD MAL2 NEK2 DKK3 AMPD3 CSK CTLA4 INHBC FANCE DLG1

Column: 12859_2017_1672_MOESM4_ESM.xlsx-BRCA-related_miRSCoPPI_modules-Unnamed_8
Genes (22): LBR DTL PLCG1 NEK2 TSHR DSG3 BIRC5 WT1 CD24 BID MPP2 CAV1 XBP1 MLH3 MYO3A MTRR MCPH1 CLIC4 CTLA4 STAC BMP6 PTPRU

Column: 12859_2017_1672_MOESM4_ESM.xlsx-BRCA-related_miRSCoPPI_modules-Unnamed_9
Genes (17): PRC1 FGFR3 RAD17 CD24 MAP1B PIM2 IRF1 CAV2 FANCE CDT1 DRD2 S100B MTRR IL1B EGLN2 ESR2 CNN1

Column: 12859_2017_1672_MOESM4_ESM.xlsx-BRCA-related_miRSCoPPI_modules-Unnamed_10
Genes (12): BBC3 FGFR1 CNN1 CRY2 GRB2 CCND2 LDOC1 RAP1B MN1 REPS2 JAK2 CENPF

Column: 12859_2017_1672_MOESM4_ESM.xlsx-BRCA-related_miRSCoPPI_modules-Unnamed_11
Genes (12): MDM4 LIMK2 WT1 ADRB3 NTRK3 PTPRT CREB1 IL1A CLSPN ABCA2 DAB2 GHR

Column: 12859_2017_1672_MOESM4_ESM.xlsx-BRCA-related_miRSCoPPI_modules-Unnamed_12
Genes (11): BIRC3 TOX3 LPXN E2F2 IGF1 NFIC MTCH2 CRY2 PEX19 EFNB1 KCNJ3

Column: 12859_2017_1672_MOESM4_ESM.xlsx-BRCA-related_miRSCoPPI_modules-Unnamed_13
Genes (12): NCK1 SHC1 NFKB1 HUS1 EGFR RASA1 FLNB GNA15 ABCD3 MEF2C AQP1 CCN1

Column: 12859_2017_1672_MOESM4_ESM.xlsx-BRCA-related_miRSCoPPI_modules-Unnamed_14
Genes (10): CCNA2 RAD1 HYOU1 PAX5 NOS1 SOX13 PTPRE FBXL5 IL10 DAB2

Column: 12859_2017_1672_MOESM4_ESM.xlsx-BRCA-related_miRSCoPPI_modules-Unnamed_15
Genes (9): EGR1 CBLB PISD GIT2 GRK6 KIF2C NEIL2 ABCG1 FGFR3

Column: 12859_2017_1672_MOESM4_ESM.xlsx-BRCA-related_miRSCoPPI_modules-Unnamed_16
Genes (7): PLD1 ITPK1 PEA15 ELMO1 MCM2 ENAH CISH

Column: 12859_2017_1672_MOESM4_ESM.xlsx-BRCA-related_miRSCoPPI_modules-Unnamed_17
Genes (8): ESR2 PBX1 CCR5 MCM3 KLK7 HLF PPM1D HMGCL

Column: 12859_2017_1672_MOESM4_ESM.xlsx-BRCA-related_miRSCoPPI_modules-Unnamed_18
Genes (8): FRK FARP2 NSF ID4 ANLN RECK FBXL5 GPX1

Column: 12859_2017_1672_MOESM4_ESM.xlsx-BRCA-related_miRSCoPPI_modules-Unnamed_19
Genes (7): PBX1 INHBB CCR5 SNRK FBXL7 ATAD2 CAP2

Column: 12859_2017_1672_MOESM4_ESM.xlsx-BRCA-related_miRSCoPPI_modules-Unnamed_20
Genes (8): CSF1R FBXW7 THRSP KIT FXYD3 PARD3 PDIA4 AURKA

Column: 12859_2017_1672_MOESM4_ESM.xlsx-BRCA-related_miRSCoPPI_modules-Unnamed_21
Genes (8): CD68 KLF10 DMTF1 CALU PRC1 EFS NCK1 FGL2

Column: 12859_2017_1672_MOESM4_ESM.xlsx-BRCA-related_miRSCoPPI_modules-Unnamed_22
Genes (8): IL2RB CTCFL GATA6 CCNE1 FGFR2 KLF11 PRKDC RGS2

Column: 12859_2017_1672_MOESM4_ESM.xlsx-BRCA-related_miRSCoPPI_modules-Unnamed_23
Genes (8): PLCG1 CSTF1 FOXJ1 GIT2 DDR1 CCNE2 ABCD3 KLF6

Column: 12859_2017_1672_MOESM4_ESM.xlsx-BRCA-related_miRSCoPPI_modules-Unnamed_24
Genes (8): EPHB3 CLSPN ACE DPP4 FGFR2 ADNP KLHL2 HIC1

Column: 12859_2017_1672_MOESM4_ESM.xlsx-BRCA-related_miRSCoPPI_modules-Unnamed_25
Genes (7): HIPK1 CCNA2 LDB2 LPXN DCTN5 RGS5 NR4A1

Column: 12859_2017_1672_MOESM4_ESM.xlsx-BRCA-related_miRSCoPPI_modules-Unnamed_26
Genes (7): CCNB1 GEM GNA15 E2F3 ID4 STAT3 LPIN1

Column: 12859_2017_1672_MOESM4_ESM.xlsx-BRCA-related_miRSCoPPI_modules-Unnamed_27
Genes (6): FGF18 HDGF LRP1 COMT IRS2 CCND1

Column: 12859_2017_1672_MOESM4_ESM.xlsx-BRCA-related_miRSCoPPI_modules-Unnamed_28
Genes (6): HMGB3 GPX1 MET EVI2A KLF10 CDS1

Column: 12859_2017_1672_MOESM4_ESM.xlsx-BRCA-related_miRSCoPPI_modules-Unnamed_29
Genes (5): KIF23 GHR KLF6 MFAP5 ECT2

Column: 12859_2017_1672_MOESM4_ESM.xlsx-BRCA-related_miRSCoPPI_modules-Unnamed_30
Genes (5): MYRIP KLHL2 MED1 MPDZ HMGN1

Column: 12859_2017_1672_MOESM4_ESM.xlsx-BRCA-related_miRSCoPPI_modules-Unnamed_32
Genes (5): MYO9A NBN MAP1B STRBP EFS

Column: 12859_2017_1672_MOESM4_ESM.xlsx-BRCA-related_miRSCoPPI_modules-Unnamed_34
Genes (5): MEIS2 NDRG2 FHL1 TSN SHC2

Column: 12859_2017_1672_MOESM4_ESM.xlsx-BRCA-related_miRSCoPPI_modules-Unnamed_35
Genes (5): MTUS1 NEK7 IRAK3 MYLIP LMNA

Column: 12859_2017_1672_MOESM4_ESM.xlsx-BRCA-related_miRSCoPPI_modules-Unnamed_36
Genes (5): NEK9 HMGCL NCOA1 ADNP ABL2

Column: 12859_2017_1672_MOESM1_ESM.xlsx-miRNA_sponge_interactions-miRNASponge_1
Caption: We firstly follow Step **1**  BRCA-related miRNA sponge interaction network. The network includes 37076 miRNA sponge interactions. (XLSX 484 kb)
Genes (1276): BCAS1 SON E2F5 INHBB SOX12 ADARB1 PSMB5 JRKL JAK2 ZFYVE26 MPP2 PKNOX1 ITGA6 FOXM1 FMR1 PPT1 MTRF1L DHFR PRC1 BCL10 RHOA KLF9 PECAM1 RBPMS CLU DDB1 MLLT6 PSAT1 LIG3 MSN EGLN2 PTPRF NRP2 RAB27B DLL1 DNM2 SEMA4D SLC7A1 ABCA3 MCM4 CEBPG CCNB1 IGFBP5 AKAP12 PTMA MDM4 CD69 MDM2 SEPHS1 LY6E RFC3 DHCR7 ACP3 TRIP13 PTGS2 GBP2 ELMO1 ATP11B HIPK1 CDS1 LASP1 MMP1 SATB1 NTRK2 IKBKB TNKS FANCM RNF146 ERCC4 NUSAP1 PLK2 PTPN13 KIF1B CHL1 GCLM KIF11 CREBL2 RAB11FIP1 E2F3 FDX1 SLC16A6 PTDSS1 CALU STC1 RPS6KC1 ACVR2A ESRRG KDR CDK6 AGTR1 BMPR2 SLC4A7 CDT1 TAF1 DELE1 OTUB1 CDC34 PLAGL1 CLSPN MTF2 CDKN2A NASP SPINT1 RNF138 USP22 ABAT EVI2A SSTR2 HTRA1 GDI1 CA2 SMARCA2 ARCN1 DGKD MN1 WTAP IRF1 SOCS3 MID1 COL1A2 CORO1C GPRC5A MYBL1 LYPLA1 IGF2 CTDSPL SFRP1 TFAP2C MAP3K8 CELSR2 PPFIBP2 NFATC1 IL1RN VCP BRCA1 EHF MMP2 KIAA0040 ADIPOR1 EBAG9 OGT CSK SMAD4 TRPM7 WNK1 TRRAP WEE1 DIAPH2 ROCK1 UCHL5 OSBPL7 BACE2 NTRK3 GSK3B AQP3 CDK2 CAV2 TLK2 CXCL3 SNRK NCDN DTL ADAMTS1 GTF2E1 CCND1 SERPINE1 LCP1 CDH11 NUP160 KRAS TNFRSF10D FHL1 SGCB BRIP1 GOLGA4 RAB22A SMAD5 WASF3 CKAP2 MED1 SSBP2 COL6A3 AFF3 GLRB IFNGR2 PGM1 ITGB3 SCARA3 MPZL1 KLRD1 ACACA TLR4 AGTPBP1 ATM SORD GTPBP4 UBE2L3 GLO1 GNAS SLC40A1 AFDN STXBP4 MAP2K4 PDPK1 ANXA11 BCL11A USP10 PDCD4 CCNG2 ABCB1 KHDRBS3 TFDP2 GADD45B MTHFD2 KIF23 FBXL7 ATP2C1 IGFBP4 EGFR RBL2 NCK1 CLIC4 CTSD CA12 TRIT1 SPOP CCNA2 TRNT1 LAMP2 PFKL CXCL11 PDE8B HSPH1 MGAT4A FANCA MAPRE2 RARB CYP24A1 CDC27 CAP1 ERCC6 TBX3 TNKS2 CLDN4 SLC9A1 COL5A2 MYCBP RRM2 TNFRSF21 E2F1 XRCC2 NOTCH1 ALDH9A1 HIC1 RAD1 PTPRC E2F2 SHC1 ELAPOR1 EIF1 POLH UBE2N PCDH1 RUNX3 APLP2 LZTR1 SRP14 GNS HGF PDK3 EIF4A1 PDE4B ARG2 ARHGDIB SDC2 ALDH1A3 FANCL CISH FOXC1 PPP1CB DAB2 BCAS2 RASD1 YPEL5 FSCN1 NCOA2 GDI2 FBXL5 GEM RAD18 GRK6 APBB2 MRE11 CD83 GOLGA3 LTBR CASP10 TAL1 IDS ITGBL1 OLFM1 ACADSB ST6GAL1 FBXO3 KBTBD2 ADH1B XRCC5 TUBGCP3 CSNK1E GALNT3 PLCG1 GLS CLTC YKT6 AKAP9 MGLL TOMM70 MAN1A2 FGFR3 PRSS23 ITM2A RAB11A SELENOP BNIP2 ETS1 FBXO5 GRB10 IFNAR2 KCTD9 SEC14L2 ABCC6 TP53 TGM2 NSF SPARC ST13 PPFIA1 CDC25A CD200 ALCAM TCF12 FBXW7 ATP6AP1 NFIC RRBP1 APH1A USP1 ALDH3A2 ZFP36L1 KLF11 FOXA1 CRLF3 PLK4 ANK3 PERP TPI1 DHX9 DNAJA4 ESR2 DSG2 LSP1 GPC4 SLC39A14 MINK1 AKAP13 DAG1 AXIN1 TNFAIP3 NBEA ARL3 RNASEH1 MME EGR1 PBRM1 PLAT LEPR ATP1B3 SLC11A2 MXI1 TOB1 DSC3 SLAMF7 COL4A1 INHBA IFRD1 RHEB RABIF SHMT1 PPARGC1B GNA12 IRS1 PRKAR2B PCLAF LDOC1 CLDN1 TACC1 MAPK13 ENSA ACOX3 LZTFL1 ITPK1 CENPF BTG2 ITSN2 CCNE1 PDIA4 MAP3K14 TFAP2A SOX9 DCK FAM20A MPDZ CLASP1 FRZB SCAMP1 CTNNB1 KIAA1143 STRAP EP300 OAS2 CELSR1 PTGIS POLK RCC1 CHDH JUND KLF6 PTPRJ GALNT10 LRP1 P2RX4 DLG3 NPTX1 HSP90AA1 FOSB CALR LRRC32 JUN NAV1 DGCR8 LRP2 TUBE1 PHKG2 EPSTI1 MPDU1 LPIN1 TOP2A LYN HMGN1 MAPRE1 DACH1 COL1A1 UBE3A GIPC1 ANKRD10 NCOA1 SRPRA SACS ENC1 ACVR2B BZW1 GLIPR1 AHR RPS6KB1 EIF5A THBD ID4 UFD1 NAGA CCT5 COL3A1 HSPA4 CCN1 STC2 FUCA1 NOS3 SCD STAT3 S100A14 SMNDC1 P4HB TOX3 BECN1 LZTS2 TSN RALB MKI67 SYNGR1 HDGF NOVA1 NRAS HDAC1 PBK CYRIB PIK3CG CREB1 YME1L1 SLC19A1 KMT5A SMARCC2 EXTL2 DPYSL2 PPM1D SRD5A1 GOT2 CTCF GTF2I ATAD2 ADD3 SRPK1 MYLIP LDLR PPIF PSMD7 SLC5A6 CSNK2A1 PRLR RND3 RHOBTB2 MSH3 MYCN KCNK1 CAP2 KIT PER2 CD8A BRF2 SIAH2 CCL5 DST TP53BP2 ENPP1 MLH3 RAD51 RBMS1 HDAC3 ARID1A STMN1 SLA MFNG TBK1 ECHDC1 BRCA2 NR3C1 PEA15 HEY1 SNRPE IL10 ITGB5 LPL FASLG PRKX SRC CTSC ROCK2 RASSF5 SEMA3C TJP2 ITGA3 LMNA NHERF1 RRP1B MLLT11 CTNNA1 HFE YWHAB DMTF1 SLC2A1 MTR CTBP2 CSNK1D MTUS1 MAP1B HYOU1 TP53INP1 PRP4K STS FBN1 TCF7L2 RPS6KA1 ILF3 TRIM2 GALNT2 DHCR24 TGFB3 ESM1 NDRG1 PDK4 TPX2 NCOR1 TIA1 KLF10 JPT1 MAP3K12 POU2AF1 RDX SRPRB PEX13 POLQ NBN PRKAR1A SELE DUSP4 TOMM40 NQO1 ARFGAP3 ADAM17 TTN STARD13 REV1 KIF5B TARDBP CBFB GOSR1 STXBP1 DNMT3B NUDCD1 KCTD3 CCN2 RB1 JMY GPX3 CD86 FADS2 TCP1 GADD45A IL13 PLOD1 SNX1 DDR1 UBE2B SOX4 FANCD2 CBX1 MTHFR SASH1 MLF2 FARP1 ALDH1A1 DKK3 LAMC2 KLF5 POLE ROR1 MEF2C IER3 PRKCI PRDM2 CCND2 COL5A1 CCR7 GATA6 TGFBR2 CNBP CSTF1 CD40 CDC42BPB LMO4 MMUT CD164 RSU1 NPR3 TULP4 CSE1L AKT2 PRDX3 CAV1 GLG1 POLR2F HMOX1 POM121 RELN TLR6 PDGFRB GTF2F1 SAE1 NOLC1 CDKN2D GRB2 CHKA BAZ2B PPP2R5E MEIS2 PADI2 EME1 DENND3 USP13 EDN1 DAPK1 ACTB UBE2A LIG4 CYFIP1 CTTN CES2 MKNK2 DDX5 FN1 HMGB3 EMP2 CREB3L2 BLCAP ARHGEF6 CD44 DEK SGK3 TBL1X M6PR NDUFS1 HMGCL ARNT2 SREBF2 PML RGL1 MBTPS1 SMAD2 POT1 TLE4 LDHA BUB3 PNRC2 YWHAZ PPARGC1A CSTF3 CTSB SNN ADRB2 AXIN2 ELOA HIF1A TGFA CDCA8 POLR2L GOLGA1 FRK PIM2 CEBPB ELAVL1 ERBB2 PTBP2 CS AMPD3 GFRA1 BAP1 H2BC21 GRHL1 KIF21A CIRBP SREBF1 TFDP1 ITGA2 GLUD1 GNPTAB FGFR1 POSTN NBL1 CSF1R GULP1 TBP HMMR PRKDC CBX3 MBD1 NR4A1 SLC26A2 MPHOSPH6 SRPX KITLG LY75 DNMT3A TPCN1 IDI1 TIMP3 LIF TPD52 THBS2 PARP14 LRP10 TBC1D14 RASA1 LOX SOX11 KIAA1217 SPIB KCNK5 IGF1 NCOA6 IREB2 ATF1 GGCX NF2 ECE1 RRAGD EGF TERF1 ITPR1 BIRC3 RPA1 TNFAIP2 RPS6KA4 SNRPD1 NEDD4L MAL2 PPP2R2A PCBP2 DCTN5 PREX1 MET FASN NAT1 YY1 LZTS1 VAV3 TRPS1 RAB5IF SPP1 TM4SF1 GNAI3 PPARA MYH9 PRRG1 TPBG AQP1 FLNB USP6NL MORF4L2 BCAS4 ZNF207 SLC2A3 TRAF4 LAMP3 PTP4A2 TACSTD2 RECK LATS1 MYO5B CYP1A1 GLI3 RPL31 DSC2 PARP1 RARA RRM2B TCIM PAQR3 NEK7 VEGFA MTMR2 IFNG ENAH CTSS NFATC3 ADNP ATF3 PRKCA SNTB2 LPXN ERBB3 DIO1 IL1R1 MCC PTGER4 CXCL2 IL2RB CYP51A1 PSME4 CPE PROCR IL15RA ERBB4 AMD1 MEST ADIPOR2 GPI CPA4 PTPRG HCN1 BBC3 MAPK9 ABL2 CDKN2B SLC39A6 ABCA2 MADD SDC4 ARMC1 OMD ABCC4 COX7A2L TCF4 INPP4B NDRG2 ABCD3 CLNS1A MBD2 CCNC AIG1 PPIA DLC1 MEF2A ESR1 FLOT2 MAT2A CCNF VTCN1 ACTG1 HECA CHN2 TRAF5 MYD88 CUL4A FUT8 GREM1 MBP CTDSP1 BCL7B AKAP10 STK11 PARD3 EGR2 GTF2B HCCS ECT2 IGF2R CD36 GSR HOXC6 GJA1 CBLB SH3GLB1 CDC42EP1 OXCT1 CD180 CENPA FANCF ITPR3 UBE2I IL4R CASP8 NCAPD2 EPHB4 PEX19 PISD CHST3 FIGN DUSP1 DUSP2 ARHGAP21 ACADM MLLT10 CCR5 BAG3 ATP7B PRKAA2 PRKAB2 TIMP2 ATP5MC3 SULF2 SH3BP4 CARM1 CPM BNC1 PSEN1 GATA3 STAM NCOA3 CDK2AP1 SLC16A3 PHB1 RFC1 MCM6 BAG4 FANCC PNRC1 FBXL20 SMN2 CAT TK1 ATP2A2 FLT1 AP2B1 HTATIP2 HMGA1 TES MAPK1 FBXO10 ANLN POLI FBLN1 CNNM4 RAD21 HUS1 NAP1L1 PLD1 CCT4 MTMR4 FBXL2 CANX KLK10 SDC1 STAT6 TSC22D1 NFIB NEBL IGF1R FZR1 KLF4 RAP1B CROT RIMS3 APPBP2 ABHD2 CRELD1 PPP2R5A HSD17B12 PGK1 PIK3R1 APC SMAD7 ODF2L ICAM1 DLG1 CYP1B1 KIF3C CCT6A IL6ST ITGB8 PARVB TRIM23 SOAT1 HK1 SLC20A1 MMP14 NPY1R QPRT GM2A GART FARP2 FUT3 PKP1 CDKN1C CALD1 ST14 ELOVL5 LANCL1 FADD AHCY FMOD TP73 CDKN1A NFKB1 LATS2 SF3A3 ABCA1 CDH6 MCPH1 RNASEL BRAF SPG7 ABL1 BCL2 RGS2 SEMA6A BMP6 ALDH1A2 GFOD1 CCND3 AKT1 LRIG1 FEN1 FKBP5 IKZF3 STAT1 PPP2R1B MCM2 STRN3 DCTD TFPI IVNS1ABP HK2 TSPYL4 PDGFB CHORDC1 CNN3 TFRC IRS2 ATP6V0A2 EPHA2 TUBB PRNP DCC SERPINB5 CHD6 TOPBP1 REST LDB2 MCM3 KIAA0232 LRBA NEK4 PLAU NRIP1 BCCIP PEX12 USP14 TTLL4 SOD2 PTX3 MYO6 NMT2 BMP7 LBR PSMD10 CDH1 WT1 PTPRM RB1CC1 AK2 HADHA KIF2C FGL2 KIF3B ADD1 NUAK2 RTN4 LIPA IGFBP3 GEN1 HNRNPC INSIG2 STAT5B GCH1 RAB31 RGS16 ITGAV TXNRD1 BIRC5 CXADR GIT2 SART3 SMARCD1 SLC7A5 DNM1L CBS FAS MAP3K5 IL23R TCEAL1 HEXIM1 NFIX PICALM PTPRT RAD23B UGT8 GNB4 CREBBP NFKBIA SLC1A1 H2AX SLC9A2 RIOK3 TYMS EML4 NUMBL REV3L IRAK1 OSBPL3 NRXN2 CXCL6 IL13RA1 COL4A5 STRBP PTEN MTCH2 TERF2IP NEK9 LIMK1 MMP13 PRKACA PGR CYB5R1 DDX21 CD74 EPM2AIP1 COMT CASP3 NTN4 RIT1 ARID1B NPAS2 MAOA COL18A1 EDNRB SH3BGRL SMAD3 STX1A EFNB1 UNC13B PTPN1 KLHL2 PER1 RRAS2 NCOR2 BID C21orf91 NPR1 CXCL9 CXCL12 CXCR4 EHMT1 BACH1 ALPK3 LIMK2 MAP3K1 MAD2L1 EED KPNB1 VLDLR ACTR1A PAK1 XRN1 PTPRE ARPC5 NOTCH2 ADORA2B ADD2 NUMA1 ADM ELOB CDC25B DKC1 DKK1 NRP1 FANCI CCNE2 ACVR1 PANK3 TNFRSF10B ATP6V1C1 MAPK6 PLEKHG1 ETV6 MYO9A ADCY9 PDHA1 MAP2K3 MRPS27 RIPK2 CRY2 HDAC2 KCNN4 RGS5 BLMH CD93 NIN MLLT3 MTSS1 BNIP3 GJB2 CYP19A1 BTLA PBX1 PNMA1 SSR1 AURKA FGFR2 ZBED4 FUT4 HOXB13 HRAS NHSL3 CDC14A RHOBTB3 ATRX KLK2 ARHGAP10

Column: 12859_2017_1672_MOESM1_ESM.xlsx-miRNA_sponge_interactions-miRNASponge_2
Caption: We firstly follow Step **1**  BRCA-related miRNA sponge interaction network. The network includes 37076 miRNA sponge interactions. (XLSX 484 kb)
Genes (1285): ODF2L ACVR1 CCNA2 MBD2 GBP2 HECA UBE2B UBE2A BCCIP PEX12 GRK6 PPIA GLS RRM2 FGFR1 WNK1 SLA GFOD1 ELOVL5 HTRA1 CLDN1 TPX2 CAP1 NTRK3 SOX4 CAP2 CLDN4 SPP1 SNX1 YPEL5 CDK6 SEMA6A PPM1E CYP1B1 IER3 MLLT10 CDS1 CYRIB ATM PLOD1 CA2 MYCN LZTFL1 FBN1 SRC SPOCK2 TTLL4 LDHA UBE2I PTGS1 FBXW7 LRP10 MMP1 DAG1 PTX3 LIG4 ROR1 PTPN1 RRAS2 H2AX KIF5B DCTN5 ARHGDIB CREB3L2 TCEAL1 GTF2E1 GIT2 MGLL BNIP2 GNAS CDK2 RASA1 CTCF TNFSF10 FANCF DDX5 PDCD4 EP300 SOX11 PTGIS PPFIBP2 NCK1 CDH6 SART3 FBLN1 CASP10 RASSF1 TMBIM4 COL5A1 STS HIF1A PKP1 ID4 CDC14A XBP1 DLC1 TFAP2C MPHOSPH6 ACADSB VCP RB1CC1 USP22 PLAGL1 TFRC CLTC CSTF3 NR4A1 PLD1 SPARC CHDH WFS1 TCF7 SAE1 LDB2 ARFGAP3 CBX3 NPR1 TEK SMARCC2 SON NDRG2 MID1 CTDSP1 PDIA4 SOX9 IFNAR2 SOAT1 ZNF207 TOM1L1 FOXC1 MET BCL7B PGM1 FOXA1 VEGFA ATP7B JMY SEMA3C ENAH STRN3 PPT1 GJA1 CD86 PKNOX1 ZMYM5 FKBP5 PGR ST13 BLMH PECAM1 MAP3K12 PNRC2 PERP MN1 COX7A2L RAB27B MSN ZNF217 MEF2C NR3C1 HOXC6 TP53 HIC1 RGS5 NUMA1 LYN NOTCH1 SF3A3 IL23R TXNRD1 SLC5A6 CAV2 CLU MAPK13 RABIF EFNB1 CXCL6 ELAPOR1 ATP11B MAPRE2 NSF STAT5A NRP1 NCOA3 THBS2 TCF7L2 ACTG1 GFRA1 CSTF1 PLCG1 S100A14 SNRPE HTATIP2 FBXO3 KLRD1 ESR2 TBL1X MTRF1L CPA4 FUT4 KCTD3 MTF2 PLK4 PBK SLC9A1 POLE RPA1 SLC16A1 WASF3 YKT6 RHOA CTSB MAP1B PTPRE CACNA1D MYO9A HGF HMOX1 IGFBP5 TK1 HMGN1 HK1 SORD ITM2A PLEKHG1 STMN1 KLF4 HOXB13 TRRAP STAT3 NEK7 USP10 PTPN13 PARD3 PSMD7 FUCA1 RHOBTB2 XRCC5 MDM4 KCTD9 ZFP36L1 PSMD10 CXCL9 TIMP2 CORO1C SLC2A1 TRIM2 NCOA1 FAM20A CASP3 OMD FAS NBN HCCS PNMA1 SREBF2 TPD52 ATP1B3 TACSTD2 CD74 ALDH3A2 KDR FARP2 NQO1 FADD KPNB1 ARID1B YWHAB MAP3K14 KCNK1 PPFIA1 DHFR NSD3 RASSF5 REV3L ZNF146 NFATC3 RDX FBXO10 AURKA PRKAR1A CALU NUMBL TLR4 TOB1 CDCA8 MTHFR TULP4 FZR1 PTPRT DGCR8 IKBKB ATP6AP1 ECHDC1 KRAS SLC4A7 NRXN2 RBL2 USP6NL JAK2 DNAJA2 FANCM SUPT6H GPC4 CYP51A1 EVI2A NTRK2 STARD3 TFDP2 PADI2 THBS1 ANKRD10 HCN1 SRP14 MAP3K1 IL1A SMAD2 RELA CASP8 SLC7A1 M6PR AIG1 ITGA3 SLC2A3 PRSS23 CANX SLC6A4 TOX3 VTCN1 LYPLA1 MTHFD2 BIRC5 TGFA PRKAA2 NASP AKAP10 KMT5A GLI3 SH3KBP1 RPS6KB1 ADARB1 MKNK2 AKAP12 KLHL2 UBE2L3 IRS1 FUT8 SREBF1 TOP2A SLC19A1 PFKL TSPYL4 SRA1 TCF4 HUS1 NUDCD1 SLC39A6 USP14 MED1 FASN NFIB ECT2 SNAI1 SULF2 NEDD4L WRN PDGFB WARS1 RBPMS HDAC1 BECN1 FBXL5 RAB31 DHX9 SMARCA2 CHN2 EGFR ITGA2 WDR5 TNKS2 PTGER4 RAD23B STC2 PDK3 WEE1 SLAMF7 MLLT11 PRLR SSBP2 KIF11 DUSP4 CCN2 KIF3C RGS2 CD200 HK2 LANCL1 CDKN1C ARHGEF2 MCPH1 NCOR2 AP2B1 TNFAIP2 UCHL5 NFKB1 MLLT3 DAPK1 GNB4 GOLGA3 IGFBP4 ELAVL1 BMP7 IRF1 TAF1 ENC1 MLF2 CCNE2 PDHA1 CS BNIP3 SMAD5 FN1 POM121 IRAK1 LATS2 TIA1 SSR1 GOSR1 MRPS27 TP73 FANCC ESRRG GRB10 KIT ZNF319 PHB1 RAB11A LIG3 LZTS2 NCDN ADH1B ANXA11 TRIT1 ALDH1A2 MTUS1 SH3GLB1 DLG1 DKK3 KIF23 RIT1 GULP1 TNFRSF21 ADORA2B DPYSL2 NEK4 TPI1 RNASEL RIOK3 BMP6 GNA12 AKAP13 RRAGD RECK LY6E PEX13 PEA15 PTP4A2 EPHA2 CALR LFNG TM4SF1 POLR2L TFDP1 CHUK NCOR1 ADD1 MYD88 MORF4L2 CDK2AP1 CDKN2A KLF9 LPXN SCD ENPP1 RNF146 SRPX ECE1 CROT TCF12 HMGB1 COL1A2 DSC2 CPE STK10 DKC1 CXADR RNF138 TES INSIG2 GOLGA1 LIMK1 PRKCA H2BC21 DDR1 SDC1 PRC1 TGFBR2 NDRG1 FANCA P2RX4 SGCB SRD5A1 ARID1A SEPHS1 ARHGEF6 TBX3 TFPI MXI1 LRP1 FMOD SOD2 IVNS1ABP ZFYVE26 FOXM1 SH3BGRL FBXL7 MAN1A2 RFC3 PCDH1 CEBPB UBE3A GPX3 PARP1 STRBP PDE8B CDC25A MAP2K4 MLH3 KIAA1143 DNM2 GNAI3 TUBE1 RHEB NAGA PARP14 IKBKE RAD51 SNN MYH9 BACH1 GNS POSTN NHSL3 KIAA0040 TBC1D14 LRP2 MAPK6 TUBGCP4 CBX1 SMAD4 PNRC1 TUBD1 CCNE1 DEK SYNGR1 LASP1 HSPA4 CHST2 TNFAIP3 POU2AF1 SATB1 CCN1 TOPBP1 FBXL20 KLF11 TNF PBRM1 KIF3B SNRPD1 GADD45A STAT6 CDH1 ITPR3 CCT6A PBX1 DUSP2 CA12 FGL2 SMNDC1 CYB5R1 TNFRSF1A PER2 RASD1 GCH1 RAB5IF COL1A1 XPC HEXIM1 OTUB1 ITSN2 IL15RA GRHL1 ELOA FANCI UNC13B NOS3 IRS2 ILF3 LAMC2 WASF1 MADD IGF2R STAT1 BRCA1 IDI1 PRNP CKAP2 YES1 PHKG2 CCNC MAP3K5 CTNNA1 TAL1 PICALM KBTBD2 HFE NUAK2 PPARGC1B RAD17 TLE1 CCNF FEN1 GOLGA4 PLSCR1 INHBA SEC14L2 CHORDC1 JUN JUND CRY2 CARM1 GSR NAP1L1 MTA1 TIMP3 DSG2 ERBB3 ESR1 PRKCI SMARCD1 ZWINT TGFB3 YPEL2 TNFRSF10B TWIST1 CELSR2 ITGB8 NFATC1 GSK3B PTPRJ PLAU RIPK2 GEN1 TRPS1 DNAJA4 MLLT6 CCT5 LIPG APC IFNG RAD50 INPP4B ITPR1 PPP1CB CCNG2 GTPBP4 ZWILCH TERF2 RAB11FIP1 EGR2 SACS QPRT GTF2B GADD45B NEK9 PLAT LBR ADIPOR1 DAB2 FGFR2 CYFIP1 POLR2F GPRC5A NRAS SAMHD1 LTBR SDC2 FOSB MCM4 TLR6 RARA LPIN1 E2F5 TRIM23 COL3A1 KIF2C EHMT1 SLC26A2 MMP14 RIMS3 LRBA RUNX3 SRPRB CSK TJP2 CYP19A1 BLCAP INHBB NEBL UNC119 IDS NFIC MAT2A STRAP TUBB AHR GJB2 MAPK9 SNRK FLT1 IGFBP3 NIN CNNM4 ADAMTS1 OGG1 GM2A PDGFRB SLC40A1 CLIC4 ABCD3 CLASP1 KCNN4 MDM2 PCLAF PTDSS1 MBTPS1 YWHAH LOX IL6ST IL2RB ALCAM TRAF5 PRDM2 SIAH2 HMGB3 MTMR4 FBXL2 LCP1 NHERF1 GOT2 PPARGC1A RNASEH1 RARB CXCR4 HDGF PANK3 EMP2 VLDLR YME1L1 CTSD GDI1 CHKA PPP2R5A CENPF PPM1D EDN1 CBFB IL13 YWHAG TCIM PRDX3 SOX12 E2F1 ZBED4 HNRNPC IL1RN STXBP1 CDC42BPB TNFRSF1B ATP2C1 USP13 AKT1 ATP2A2 ARMC1 TFAP2A NF2 APBB2 DNMT3A FIGN TTN PRKAB2 PPP2R5E RAD21 KLF10 ABCC6 CNTNAP1 PRKDC TRAF4 TRPM7 LMO4 LEPR MYBL1 BRCA2 NDUFS1 MGAT4A MYCBP SLC20A1 APH1A ARHGAP21 MME CCT4 COL5A2 HSD17B12 SOCS3 PRKAR2B MKI67 RSU1 C21orf91 CELSR1 DCK REPS2 GRB2 MEIS2 YWHAZ DCTD AFDN CXCL2 PIK3CG OGT CCNB1 NRIP1 KLF5 TLK2 CISH PARVB GATA6 RAP1B MMP13 MINK1 MTR YY1 CD69 EHF TERF2IP OXCT1 OAS2 KITLG SHC1 BZW1 BCL2 UFD1 ETV6 E2F3 UBA2 ITPK1 FHL1 STK11 POLI XRCC3 CALD1 CCND2 CSNK1D ATRX SLC43A1 NPY1R DKK1 MAL2 FBXO5 EGLN2 DTL REV1 PCSK6 BCL11A PTMA RCC1 MBP CYP1A1 RTN4 NAV1 TERT TOMM40 GART SCARA3 SLC16A3 IREB2 ST14 EED CREBL2 SHMT1 GLUD1 RHOBTB3 OLFM1 PPP2R1B RGS16 MTSS1 LRIG1 VAV3 TRIM22 SGK3 EIF4A1 ADNP ITGB5 PPARA SMAD7 STXBP4 PER1 APPBP2 UGT2B15 CTBP2 HMMR SLC7A5 GATA3 YPEL1 SELENOP TRAF1 SPG7 MCM2 NUSAP1 MRE11 DNMT3B VCAM1 PSMB5 CSE1L CCND1 TRIP13 DDX21 CBS TRNT1 UBE2E3 FRK CTTN SERPINE1 PRRG1 FLOT2 SLC11A2 NTN4 RRM2B PRKACA SLC6A14 TNKS E2F2 IKZF3 SH3BP4 RAD1 GLO1 MAP3K8 PTPRG LAMP2 HDAC3 CAT SSTR2 WT1 PDPK1 YWHAE TP53INP1 SMN2 AGTR1 MAP2K3 LRRC32 CDKN1A SEMA4D DLL1 CPM RND3 ANLN MAD2L1 LDOC1 ARPC5 BAZ2B RFC1 LIMK2 HMGA1 DIAPH2 CHST3 SASH1 IL4R COL6A3 STRN4 RB1 PROCR TCP1 TP53BP2 CCND3 STAT5B CDT1 PTBP2 TXN2 NOTCH2 KHDRBS3 MYLIP NCOA2 TUBGCP3 P4HB LPL SPIB CRLF3 DDB1 DMTF1 ROCK2 THBD FADS2 FRZB SLC1A1 MMP2 RGL1 NFKBIA PRP4K KIF21A PLK2 ITGB3 MBD1 UBE2N PTGS2 EXTL2 AKAP9 WTAP SMAD3 GPI ALDH1A3 SCAMP1 UBE2D3 DENND3 PDK4 SNTB2 HIPK1 RRBP1 ADM CSF1R KCNK5 CCR7 CENPA EIF5A MYO5B PTEN PEX19 SLC39A14 NPTX1 CTSC FANCD2 CHD6 DHCR24 CTNNB1 STAM HEY1 CXCL3 FASLG IGF1R CTSS LDLR KIAA0232 EML4 TARDBP CDH11 EPM2AIP1 KIF1B ELMO1 CDC25B ZHX3 TGFB2 MAOA PREX1 ZNF91 HSPH1 KLK10 MPDU1 PSAT1 MEF2A FGFR3 MTMR2 NBEA TBX2 PSPH PCBP2 NFIX TYMS QDPR BTLA OSBPL3 ICAM1 DST RAB6B REST IGF1 COL4A5 ATP5MC3 SFRP1 IFNGR2 DHCR7 TACC1 POLK CHL1 MPP2 NOLC1 ETS1 MSH3 CAV1 SPINT1 RRP1B RAB22A LZTR1 SYNCRIP MYO6 PAQR3 IL10 TPCN1 EPSTI1 NCOA6 FDX1 ZNF532 LIPA GALNT3 TSC22D1 XRN1 LAMP3 TGM2 TSN PIM2 ATAD2 CDC34 UGDH CUL4A HYOU1 TGFBR1 HRAS TLR2 PISD LATS1 CNN3 SRPK1 PDE4B MCM3 APLP2 JRKL ADRB2 RPS6KA1 ST6GAL1 KLF6 RELN STARD13 EDNRB CRELD1 GEM WDR6 MAPRE1 RPL31 ARL3 ACVR2A ATF3 CREBBP ENSA BRIP1 SDC4 ERBB4 MCC TNFRSF10D PSME4 CREB1 EGR1 DNM1L MPDZ GIPC1 GLRB TLE4 NPR3 CEBPG TOMM70 RPA2 ERCC6 CIRBP PGK1 SRPRA FMR1 SLC9A2 CXCL11 IGF2 POLH CTDSPL MCM6 GNPTAB UGT8 PAK1 NPAS2 IL1R1 DSC3 PSEN1 GDI2 BMPR2 SPOP LSP1 AXIN2 FLNB COL4A1 BAG4 PRKX COMT RAD18 ELOB PALM2AKAP2 TERF1 DACH1 GALNT10 NUP160 GLG1 SERPINB5 YWHAQ GALNT2 PIK3R1 ADD3 GLRX USP1 ERBB2 CNBP LMNA BTG2 ITGAV EBAG9 CD93 RBMS1 CSNK2A1 BUB3 NAT1 BBC3 LIF CSNK1E GCLM MPZL1 GTF2F1 MEST CLSPN MFNG EIF1 OSBPL7 FANCL TBK1 POT1 NMT2 PML PTPRM PPIF ITGBL1 STX1A NRP2 CXCL12 FARP1 CLNS1A RPS6KA4 ROCK1 TPBG ARG2 NBL1 SLC16A6 LY75 ATP6V1C1 ITGA6 RPS6KC1 PPP2R2A NCAPD2 JPT1 HADHA POLQ IFRD1 ZNF267 ESM1 DUSP1 WWP1 GREM1 NOVA1 HDAC2 XRCC2 MTCH2 STC1 TBP YPEL4 HSP90AA1 PTPRF
